Paper: PMC7981997
Source: Rummagene, which extracts columns of genes from supplementary tables. Genes are given as human symbols even where the study used another organism, and not in the table's order.

Column: 12906_2021_Article_3273.nxml--Target
Caption: 19-Z-akuammidine, gelegamine B, tabersonine, koumine and gelsemine obtained from compound–target-pathway network. Six targets (EGFR, PIK**3**)  Virtual docking of ten bioactive compounds of GEB and CRC targetsEGFRPIK3CDCCND1MAPK3AR
Genes (5): AR, CCND1, EGFR, MAPK3, PIK3CD

Column: 12906_2021_3273_MOESM1_ESM.xlsx-Table_S1-Unnamed_1
Caption: 22 cell components (CC), and 24 molecular functions (MF) (FDR < 0.01, Supplementary Table **S6**)  Additional file 1
Genes (695): AAK1, ABCB1, ABCC1, ABCC9, ABCG2, ABL1, ACHE, ACKR3, ACVRL1, ADA, ADAM10, ADAM17, ADCY1, ADORA1, ADORA2A, ADORA2B, ADORA3, ADRA1A, ADRA1B, ADRA1D, ADRA2A, ADRA2B, ADRA2C, ADRB1, ADRB2, ADRB3, AGTR1, AHR, AKR1A1, AKR1B1, AKR1B10, AKR1C1, AKR1C2, AKR1C3, AKR1C4, AKT1, AKT2, AKT3, ALK, ALOX12, ALOX15, ALOX5, ALPL, AMPD3, AMY1A, AOC1, APEX1, APH1A, APH1B, APP, AR, ARG1, ARHGDIA, ATAD2, AURKA, AURKB, AURKC, AVPR1A, AVPR1B, AVPR2, AXL, BACE1, BAZ2A, BAZ2B, BCHE, BCL2, BCL2A1, BCL2L1, BDKRB1, BDKRB2, BIRC2, BLK, BMP1, BMP2K, BRAF, BRD2, BRD3, BRD4, BRS3, BTK, C5AR1, CA1, CA12, CA13, CA14, CA2, CA3, CA4, CA5A, CA5B, CA6, CA7, CA9, CACNA1C, CACNA1G, CAMK1, CAMK1D, CAMK2A, CAMK2B, CAMK2D, CAMK2G, CAMK4, CAMKK1, CAMKK2, CAPN2, CASK, CASP1, CASP3, CASP6, CASP7, CASP8, CASP9, CASR, CBR1, CCKAR, CCKBR, CCNA1, CCNA2, CCNB1, CCNB2, CCNB3, CCND1, CCND2, CCND3, CCNE1, CCNE2, CCNH, CCNT1, CCR1, CCR2, CCR3, CCR4, CCR5, CD38, CDC25A, CDC25B, CDC25C, CDK1, CDK13, CDK16, CDK2, CDK4, CDK5, CDK5R1, CDK6, CDK7, CDK8, CDK9, CDKL3, CDKL5, CFD, CFTR, CHEK1, CHEK2, CHRM1, CHRM2, CHRM3, CHRM4, CHRM5, CHRNA2, CHRNA3, CHRNA4, CHRNA5, CHRNA6, CHRNA7, CHRNB2, CHRNB3, CHRNB4, CILK1, CLK1, CLK2, CLK4, CNR1, CNR2, COMT, CPB1, CREBBP, CRHR1, CSF1R, CSNK1A1, CSNK1D, CSNK1E, CSNK1G1, CSNK2A1, CSNK2A2, CTNNB1, CTSB, CTSC, CTSD, CTSK, CTSL, CTSS, CTSV, CX3CR1, CXCL8, CXCR1, CXCR2, CXCR3, CYP11B1, CYP11B2, CYP17A1, CYP19A1, CYP1A2, CYP1B1, CYP2C19, CYP2C9, CYP2D6, CYP3A4, CYP51A1, DAPK1, DAPK2, DAPK3, DDR1, DDR2, DGAT1, DHFR, DMPK, DPP4, DPP7, DPP8, DPP9, DRD1, DRD2, DRD3, DRD4, DRD5, DSTYK, DUSP3, DYRK1A, ECE1, EDNRA, EDNRB, EGFR, EGLN1, EHMT2, EIF2AK2, EIF2AK3, EIF4H, ELANE, ENGASE, ENPP2, EP300, EPHA2, EPHA3, EPHB3, EPHB4, EPHX1, EPHX2, ERBB2, ERN1, ESR1, ESR2, F10, F11, F2, F2R, F7, F9, FAAH, FAP, FDFT1, FGF2, FGFR1, FGFR2, FGFR3, FKBP1A, FKBP5, FLT1, FLT3, FLT4, FNTA, FNTB, FPR1, FPR2, FUCA1, FYN, GABRA1, GABRA5, GABRG2, GAK, GALR1, GALR2, GBA1, GCK, GHSR, GLO1, GPBAR1, GPR35, GRIN1, GRIN2B, GRK6, GRK7, GRM1, GRM4, GRM5, GSK3A, GSK3B, GSR, GSTO1, HCK, HCRTR1, HCRTR2, HDAC1, HDAC3, HDAC4, HDAC6, HIF1A, HIPK2, HIPK3, HIPK4, HMGCR, HMOX1, HPGDS, HRH1, HRH2, HRH3, HRH4, HSD11B1, HSD17B1, HSD17B2, HSD17B3, HSP90AA1, HSP90AB1, HTR1A, HTR1B, HTR1D, HTR1E, HTR1F, HTR2A, HTR2B, HTR2C, HTR3A, HTR4, HTR5A, HTR6, HTR7, HUNK, ICMT, IDH1, IDO1, IGF1R, IKBKB, IKBKE, IL6ST, ILK, IMPDH2, INSR, IRAK4, ITGAL, JAK1, JAK2, JAK3, JUN, KCNA5, KCNH2, KCNJ1, KCNK3, KCNMA1, KCNQ1, KDM1A, KDM4E, KDM5A, KDM5B, KDR, KIF11, KISS1R, KIT, KLK1, KLK2, KLK5, KLK7, KLKB1, L3MBTL3, LAP3, LCK, LIPC, LIPE, LIPG, LRRK2, LTA4H, LYN, LYPLA1, MAK, MAOA, MAOB, MAP2K1, MAP2K3, MAP2K4, MAP2K5, MAP2K6, MAP3K10, MAP3K11, MAP3K12, MAP3K13, MAP3K14, MAP3K15, MAP3K20, MAP3K5, MAP3K6, MAP3K9, MAP4K5, MAPK1, MAPK10, MAPK11, MAPK14, MAPK15, MAPK3, MAPK8, MAPK9, MAPKAPK2, MARK2, MAST1, MC1R, MC3R, MCHR1, MCL1, MDM2, MERTK, MET, MIF, MKNK1, MME, MMP1, MMP12, MMP13, MMP14, MMP2, MMP3, MMP7, MMP8, MMP9, MPI, MPO, MST1R, MT-ND4, MTAP, MTNR1A, MTNR1B, MTOR, MYLK, NAAA, NAE1, NAMPT, NCOR2, NCSTN, NEK1, NEK2, NEK6, NOS1, NOS2, NOX4, NPC1L1, NPY1R, NPY5R, NQO2, NR1D1, NR1H3, NR1H4, NR1I3, NR3C1, NR3C2, NTRK1, NTRK2, NTRK3, NUAK1, NUDT1, OGA, OGFRL1, OPRD1, OPRK1, OPRL1, OPRM1, OXSR1, OXTR, P2RX3, P2RX7, PABPC1, PARP1, PARP2, PARP3, PDE10A, PDE11A, PDE1C, PDE2A, PDE4B, PDE4C, PDE5A, PDE7A, PDE8B, PDE9A, PDGFRA, PDGFRB, PDK1, PDPK1, PEPD, PER2, PFKFB3, PGGT1B, PGK1, PGR, PHKG1, PHKG2, PHLPP2, PHOSPHO1, PI4KB, PIK3C2B, PIK3C2G, PIK3CA, PIK3CB, PIK3CD, PIK3CG, PIK3R1, PIM1, PIM2, PIM3, PIN1, PIP4K2C, PIP5K1C, PKN1, PKN2, PLA2G1B, PLA2G2A, PLA2G7, PLAT, PLG, PLK1, PLK2, PLK3, PLK4, PNMT, PNP, POLA1, PPARA, PPP1CA, PPP5C, PRCP, PREP, PRKAA2, PRKACA, PRKACB, PRKCA, PRKCB, PRKCD, PRKCE, PRKCH, PRKCI, PRKCQ, PRKCZ, PRKD2, PRKDC, PRKG2, PRMT1, PRMT6, PRMT8, PRP4K, PRSS1, PRSS3, PSEN1, PSEN2, PSENEN, PSMB1, PSMB2, PSMB5, PSMB8, PTGER1, PTGER2, PTGES, PTGS2, PTK2, PTK2B, PTPN1, PTPRC, PTPRS, PYGL, RAF1, RASGRP1, RASGRP3, REN, RET, RHOA, RIPK2, ROCK1, ROCK2, RORC, ROS1, RPS6KA1, RPS6KA2, RPS6KA3, RPS6KA4, RPS6KA5, RPS6KA6, RPS6KB1, RXRA, SBK1, SCARB1, SCD, SCN10A, SCN4A, SCN5A, SCN9A, SELP, SGK1, SHBG, SHH, SIGMAR1, SIK1, SLC16A1, SLC18A2, SLC18A3, SLC22A12, SLC27A1, SLC28A3, SLC2A1, SLC5A1, SLC5A2, SLC5A4, SLC6A2, SLC6A3, SLC6A4, SLC6A9, SLK, SMO, SNRK, SPHK1, SPHK2, SRC, SRD5A1, SRPK1, ST6GAL1, STAT3, STAT5B, STK10, STK3, STK38, STK39, STK4, SUMO1, SYK, TACR1, TACR2, TACR3, TAOK1, TAOK2, TBK1, TBXAS1, TDO2, TEK, TERT, TGFBR1, TGFBR2, TGM2, TK1, TKT, TLR4, TLR7, TLR8, TLR9, TNF, TNIK, TNK2, TNKS, TNKS2, TNNC1, TNNI3, TNNT2, TOP1, TOP2A, TRPA1, TRPM8, TRPV1, TRPV3, TRPV4, TSPO, TTK, TTL, TTR, TYK2, TYMS, TYR, TYRO3, UBLCP1, UGT2B7, UTS2R, VDR, VHL, WEE1, WNK2, WNT3A, XDH, XIAP, XPNPEP1, XPNPEP2, YARS1, YES1, ZAP70

Column: 12906_2021_3273_MOESM1_ESM.xlsx-Table_S2-Unnamed_1
Caption: 22 cell components (CC), and 24 molecular functions (MF) (FDR < 0.01, Supplementary Table **S6**)  Additional file 1
Genes (1554): AAGAB, ABCA1, ABCB1, ABCB11, ABCB5, ABCC1, ABCC2, ABCC3, ABCG2, ABL1, ABRAXAS1, ACE, ACHE, ACP3, ACSL4, ACSL5, ACTA2, ACTB, ACTC1, ACTG1, ACTG2, ACVR1B, ACVR2A, ACVRL1, ADA, ADAM9, ADAMTS13, ADGRV1, ADH1C, ADIPOQ, ADORA1, ADORA3, ADRB2, AFAP1, AFP, AGBL4, AGBL5, AGO2, AGR2, AGR3, AGT, AHI1, AHR, AIFM1, AIMP2, AIP, AKAP12, AKAP9, AKR1C2, AKR1C3, AKT1, AKT2, AKT3, ALB, ALCAM, ALDH1A1, ALDH2, ALDOA, ALK, ALOX12, ALOX5, ALPP, AMACR, AMHR2, ANGPT1, ANGPT2, ANO1, ANPEP, ANTXR1, ANXA1, ANXA2, ANXA3, ANXA5, APAF1, APC, APC2, APEX1, APOB, APOE, APOLD1, APRT, AR, ARAF, AREG, AREL1, ARG1, ARID1A, ARID1B, ARMC5, ARRB1, ARSB, ASCL1, ASS1, ATAD2, ATF1, ATF3, ATG16L1, ATG5, ATM, ATP12A, ATP4A, ATP7A, ATP7B, ATR, ATRX, AURKA, AURKB, AXIN1, AXIN2, AXL, B2M, B3GALT5, BAD, BAG1, BAK1, BAP1, BARD1, BAX, BBC3, BCAR1, BCHE, BCL10, BCL2, BCL2L1, BCL2L11, BCL3, BCL6, BCOR, BCR, BDNF, BECN1, BGLAP, BID, BIRC2, BIRC3, BIRC5, BLACAT1, BLM, BMI1, BMP2, BMP4, BMP6, BMP7, BMPR1A, BMPR2, BNIP3, BRAF, BRCA1, BRCA2, BRD4, BRIP1, BSG, BTK, BTNL2, BUB1, BUB1B, BUB3, C10orf143, C11orf65, CA2, CA9, CACNA1G, CADM1, CAGE1, CALB2, CALCA, CALD1, CALR, CARTPT, CASP1, CASP10, CASP2, CASP3, CASP5, CASP7, CASP8, CASP9, CASR, CAT, CAV1, CBL, CCBE1, CCK, CCKBR, CCL11, CCL13, CCL2, CCL20, CCL3, CCL5, CCN1, CCN2, CCN4, CCNA1, CCNA2, CCNB1, CCND1, CCND2, CCND3, CCNE1, CCNE2, CCNG1, CCR3, CCR5, CCR6, CD19, CD209, CD24, CD248, CD274, CD34, CD36, CD4, CD40, CD40LG, CD44, CD46, CD59, CD79A, CD80, CD82, CD86, CD8A, CD9, CDC20, CDC25A, CDC25C, CDC42, CDC6, CDC73, CDCP1, CDH1, CDH13, CDH17, CDH2, CDH3, CDH5, CDK1, CDK2, CDK4, CDK6, CDKN1A, CDKN1B, CDKN1C, CDKN2A, CDKN2B, CDKN2C, CDKN3, CDX1, CDX2, CEACAM1, CEACAM3, CEACAM5, CEACAM6, CEACAM7, CEBPA, CEBPB, CEMIP, CEP57, CFH, CFI, CFLAR, CFTR, CHAT, CHEK1, CHEK2, CHGA, CHI3L1, CHKA, CHL1, CHRNA3, CHSY1, CHUK, CIITA, CISH, CLCA1, CLCA2, CLCA4, CLDN1, CLDN3, CLDN4, CLDN7, CLEC7A, CLU, COL14A1, COL17A1, COL18A1, COL1A1, COL1A2, COL3A1, COL4A1, COL4A2, COL7A1, COMT, COX5A, CPA1, CR1, CREB1, CREBBP, CRH, CRIPTO, CRP, CRYGC, CSAD, CSE1L, CSF1, CSF1R, CSF2, CSF3, CSF3R, CSK, CSMD3, CTAG1B, CTAG2, CTBP1, CTCF, CTLA4, CTNNA1, CTNNB1, CTNND1, CTSB, CTSD, CTSL, CTTN, CUL1, CX3CR1, CXADR, CXCL1, CXCL10, CXCL12, CXCL8, CXCR1, CXCR2, CXCR3, CXCR4, CYBB, CYCS, CYP11B1, CYP17A1, CYP19A1, CYP1A1, CYP1A2, CYP1B1, CYP24A1, CYP27B1, CYP2C9, CYP2D6, CYP2E1, CYP3A4, CYP3A5, DAB2IP, DACT1, DAPK1, DCC, DCK, DCLK1, DCN, DDB2, DDIT3, DDR2, DDX3X, DDX53, DEAF1, DES, DHFR, DIABLO, DICER1, DKC1, DKK1, DLC1, DLEC1, DLK1, DLL4, DMBT1, DMD, DMPK, DNAAF2, DNAH1, DNAJC6, DNMT1, DNMT3A, DNMT3B, DOCK8, DPEP1, DPH1, DPP4, DPYD, DRD4, DSG2, DUOX2, DUSP1, DVL1, E2F1, E2F2, E2F3, E2F4, EBAG9, ECE1, ECM1, ECT2, EDN1, EDN3, EDNRA, EDNRB, EFNA1, EGF, EGFR, EGR1, EHBP1, EIF2B2, EIF4E, EIF4EBP1, EIF4G1, EIF5A2, ELAC2, ELANE, ELAVL1, ELN, ELOC, EMSY, ENG, ENO1, ENO2, ENPP1, ENPP7, ENTR1, EP300, EPAS1, EPCAM, EPDR1, EPHA2, EPHA3, EPHB2, EPHB4, EPHB6, EPHX1, EPO, EPOR, ERBB2, ERBB3, ERBB4, ERCC1, ERCC2, ERCC3, ERCC4, ERCC5, ERCC6, EREG, ERG, ESR1, ESR2, ESRRA, ETS1, ETV1, ETV4, ETV6, EVL, EWSR1, EXO1, EZH2, EZR, F2, F2R, F2RL1, F3, F5, F8, FABP4, FADD, FAN1, FANCA, FANCC, FANCD2, FANCE, FANCF, FANCG, FANCI, FANCL, FANCM, FAP, FAS, FASLG, FASN, FAT4, FBLN1, FBN1, FBXO11, FBXW7, FCGBP, FCGR2A, FCGR3A, FCGR3B, FERMT1, FES, FEZF1, FGA, FGF1, FGF19, FGF2, FGF23, FGF3, FGF4, FGF7, FGF8, FGFR1, FGFR2, FGFR3, FGFR4, FH, FHIT, FILIP1L, FKBP5, FLCN, FLI1, FLNA, FLNB, FLNC, FLT1, FLT3, FLT4, FMR1, FN1, FOLH1, FOS, FOSL1, FOXA1, FOXE1, FOXF1, FOXG1, FOXH1, FOXM1, FOXO1, FOXO3, FOXP3, FPGS, FSCN1, FSHR, FSTL1, FURIN, FUT2, FUT3, FUT4, FZD1, FZD10, FZD3, FZD4, FZD5, FZD6, FZD7, FZD8, G6PD, GADD45A, GALNT12, GALT, GAPDH, GAST, GATA1, GATA2, GATA3, GATA4, GATA6, GCG, GCLC, GCNT3, GDF15, GDF2, GDNF, GFAP, GFRA1, GGT1, GH1, GHR, GHRH, GHRL, GJA1, GJB2, GLA, GLE1, GLI1, GLI3, GNAS, GNRH1, GNRHR, GPA33, GPC3, GPER1, GPR68, GPT, GPX1, GPX2, GRB2, GRB7, GREB1, GREM1, GRN, GRP, GRPR, GSDME, GSK3B, GSN, GSTM1, GSTP1, GSTT1, GTF2H5, GUCA2A, GUCA2B, GUCY2C, GUSB, GZMB, H2AC18, H2AX, H3-3A, HABP2, HAMP, HBB, HBEGF, HDAC1, HDAC2, HDAC4, HDAC9, HDC, HELLS, HES1, HFE, HGF, HIC1, HIF1A, HK2, HLA-A, HLA-B, HLA-C, HLA-DQA1, HLA-DQB1, HLA-DRB1, HLA-G, HLTF, HMBS, HMGA1, HMGA2, HMGB1, HMOX1, HNF1B, HNF4A, HOXB13, HOXB8, HP, HPGD, HPN, HPRT1, HPSE, HRAS, HSD11B1, HSD17B1, HSP90AA1, HSP90B1, HSPA1A, HSPA4, HSPA5, HSPA8, HSPB1, HSPB2, HSPD1, HSPG2, HTR2A, HTR3A, IBSP, ICAM1, ICOSLG, ID1, IDH1, IDH2, IFI27, IFITM1, IFNA1, IFNA2, IFNB1, IFNG, IFNGR1, IGF1, IGF1R, IGF2, IGF2BP3, IGF2R, IGFBP1, IGFBP2, IGFBP3, IGFBP5, IGFBP7, IHH, IKBKB, IKBKG, IL10, IL10RA, IL10RB, IL11, IL12B, IL12RB1, IL13, IL15, IL16, IL17A, IL18, IL1A, IL1B, IL1R1, IL1RN, IL2, IL22, IL23R, IL24, IL2RA, IL2RB, IL3, IL4, IL4R, IL5, IL6, IL6R, IL7, IL7R, ILK, INAVA, ING1, INHA, INS, INSR, IQANK1, IQGAP1, IRF1, IRF5, IRGM, IRS1, ISL1, ITGA2, ITGA4, ITGA5, ITGA6, ITGA9, ITGAM, ITGAV, ITGB1, ITGB2, ITGB3, ITGB4, JAG1, JAK1, JAK2, JAK3, JUN, JUP, KAT5, KCNA2, KCNB1, KCNK12, KCNK4, KCNQ1, KDM1A, KDM4C, KDM6A, KDR, KEAP1, KIFBP, KIT, KITLG, KLF4, KLF5, KLF6, KLK10, KLK15, KLK2, KLK3, KLK4, KLK6, KLLN, KLRK1, KMT2A, KMT2C, KMT2D, KNG1, KRAS, KRT1, KRT10, KRT13, KRT14, KRT18, KRT19, KRT20, KRT4, KRT5, KRT7, KRT8, L1CAM, LAMA2, LAMB3, LAMC2, LASP1, LBR, LCK, LCN2, LEF1, LEP, LEPR, LGALS1, LGALS3, LGALS3BP, LGALS4, LGALS9, LGR5, LGR6, LHCGR, LIF, LIFR, LIG4, LIMK1, LLGL1, LMNA, LMOD1, LOX, LOXL1, LPAR1, LRP1, LRP5, LRP6, LTA, LTBP4, LYVE1, LZTR1, MACC1, MACROD1, MAD1L1, MAGEA1, MAGEA3, MAK, MAP2K1, MAP2K2, MAP2K3, MAP2K4, MAP2K5, MAP2K7, MAP3K1, MAP3K6, MAPK1, MAPK10, MAPK14, MAPK3, MAPK7, MAPK8, MAPK9, MAPRE1, MAX, MBD4, MBL2, MBTPS2, MC1R, MCC, MCL1, MCM2, MCM4, MDM2, MDM4, MECOM, MECP2, MED12, MEFV, MELK, MEN1, MET, MFN2, MGAT5, MGMT, MIF, MINPP1, MITF, MKI67, MLANA, MLH1, MLH3, MLN, MLXIPL, MME, MMP1, MMP11, MMP12, MMP13, MMP14, MMP2, MMP3, MMP7, MMP9, MNX1, MORC2, MPL, MPO, MRE11, MSH2, MSH3, MSH6, MSLN, MSMB, MSR1, MST1, MST1R, MT-CO1, MT-CO2, MT-CYB, MT-ND4, MT-ND4L, MTA1, MTAP, MTDH, MTHFD1, MTHFD1L, MTHFR, MTOR, MTR, MUC1, MUC12, MUC16, MUC17, MUC2, MUC20, MUC3A, MUC4, MUC5AC, MUC5B, MUC6, MUC7, MUCL1, MUTYH, MVP, MXI1, MYB, MYBPC3, MYC, MYCN, MYD88, MYH11, MYH9, MYLK, MYOD1, NAB2, NACC1, NAMPT, NANOG, NAT1, NAT2, NBN, NCAM1, NCF2, NCOA1, NCOA2, NCOA3, NCOA4, NCOR1, NCR1, NDRG1, NDUFA13, NES, NF1, NF2, NFATC1, NFE2L2, NFKB1, NFKBIA, NGF, NGFR, NHERF1, NKX2-1, NKX3-1, NLRP3, NME1, NOD2, NOG, NOS1, NOS2, NOS3, NOTCH1, NOTCH2, NOTCH3, NOTCH4, NOX1, NPM1, NPY, NQO1, NR0B2, NR1H2, NR1I2, NR3C1, NR3C2, NRAS, NRG1, NRP1, NRP2, NRTN, NSD1, NSUN2, NTF3, NTHL1, NTN1, NTRK1, NTRK2, NTRK3, NTS, NTSR1, NUAK1, NUDT1, ODC1, OGG1, OLFM4, OPCML, OTOP2, P2RX7, PAEP, PAK1, PALB2, PALLD, PARP1, PAWR, PAX3, PAX5, PAX6, PAX7, PAX8, PCNA, PDCD1, PDCD4, PDGFA, PDGFB, PDGFD, PDGFRA, PDGFRB, PDGFRL, PDPK1, PDPN, PDX1, PEBP1, PECAM1, PEPD, PGF, PGR, PHB1, PHLPP1, PHLPP2, PHOX2B, PIAS1, PIGR, PIK3CA, PIK3CB, PIK3CD, PIK3CG, PIK3R1, PIK3R2, PIK3R3, PIK3R5, PIM1, PIP, PKD1, PKM, PLA2G2A, PLAT, PLAU, PLAUR, PLCB1, PLCG1, PLG, PLK1, PLK4, PMAIP1, PML, PMS1, PMS2, POLD1, POLE, POLE2, POLK, POMC, PON1, POSTN, POT1, POU2AF3, POU5F1, POU5F1B, PPARA, PPARD, PPARG, PPM1D, PPP2R1A, PPP2R1B, PRAC1, PRCC, PRDM10, PRDM2, PRF1, PRKAA2, PRKACA, PRKAR1A, PRKCA, PRKCD, PRKCE, PRKCQ, PRKCZ, PRKD1, PRKN, PRL, PRLR, PRMT1, PRODH, PROKR2, PROM1, PROS1, PRRT2, PRSS1, PRTN3, PSCA, PSEN1, PSG2, PSMA7, PSMB7, PSMB8, PTCH1, PTCH2, PTEN, PTGER2, PTGER4, PTGES2, PTGS1, PTGS2, PTH, PTHLH, PTK2, PTK2B, PTK6, PTP4A1, PTPA, PTPN1, PTPN11, PTPN12, PTPN13, PTPN22, PTPRC, PTPRG, PTPRH, PTPRJ, PTPRN2, PTPRT, PTPRU, PTTG1, PXN, PYY, QKI, RAB25, RABL3, RAC1, RAC2, RACK1, RAD21, RAD23B, RAD50, RAD51, RAD51B, RAD51C, RAD51D, RAD52, RAD54B, RAD54L, RAF1, RALA, RALB, RALGDS, RAP1A, RARA, RARB, RASSF1, RASSF2, RB1, RBP3, RBP4, RECK, RECQL, RECQL4, REEP5, REG4, RELA, REN, REST, RET, RETN, RFWD3, RHEB, RHO, RHOA, RHOBTB2, RINT1, RIOX2, RIPK1, RNASEL, RNF43, ROCK1, ROS1, RPL15, RPL5, RPL6, RPS14, RPS15, RPS19, RPS20, RPS27, RPS6KA3, RPS6KB1, RPS6KB2, RPSA, RRAS2, RRM1, RRM2, RTEL1, RUNX1, RUNX1T1, RUNX2, RUNX3, RXRA, RYR1, S100A1, S100A2, S100A4, S100A6, S100A8, S100A9, S100B, S100P, SAG, SAT1, SATB2, SCG5, SCGB1D2, SCN10A, SCN11A, SCN1A, SCN1B, SCN2A, SCN2B, SCN3B, SCN4A, SCN5A, SCN8A, SCN9A, SCNN1A, SCNN1B, SCNN1G, SCT, SDC1, SDCCAG8, SDHA, SDHAF2, SDHB, SDHC, SDHD, SEC23B, SELE, SELENBP1, SELL, SELP, SEMA3A, SEMA3C, SEMA3D, SEMA4A, SEPTIN9, SERPINA1, SERPINA3, SERPINB2, SERPINB3, SERPINB5, SERPINC1, SERPINE1, SETBP1, SETD2, SETDB1, SF3A1, SFRP1, SFRP2, SFTPC, SGO1, SH2D1A, SHBG, SHC1, SHH, SI, SIL1, SIRT1, SKP2, SLC10A2, SLC11A1, SLC16A7, SLC22A4, SLC22A5, SLC26A4, SLC29A1, SLC2A1, SLC2A4, SLC45A3, SLC5A8, SLC67A1, SLC6A4, SLCO1B3, SLIT2, SLPI, SLX4, SMAD2, SMAD3, SMAD4, SMAD6, SMAD7, SMARCA2, SMARCA4, SMARCB1, SMARCE1, SMO, SMPD1, SNAI1, SNAI2, SNCA, SNCG, SOCS1, SOCS3, SOD1, SOD2, SOS1, SOS2, SOX10, SOX2, SOX4, SOX5, SOX9, SP1, SPARC, SPDEF, SPINK1, SPINK5, SPINT1, SPP1, SQSTM1, SRA1, SRC, SRD5A1, SRD5A2, SRGAP1, SRSF6, SST, SSTR2, ST14, ST6GAL1, STAT1, STAT3, STAT4, STAT5A, STAT5B, STAT6, STC1, STK11, STK4, STMN1, STS, STUB1, SUFU, SULF1, SULT1A1, SYNE1, SYP, TAC1, TACC1, TAGLN, TBX1, TCF3, TCF4, TCF7, TCF7L1, TCF7L2, TCOF1, TEK, TERT, TET2, TF, TFAP2A, TFAP2C, TFDP1, TFE3, TFF1, TFF3, TFRC, TG, TGFA, TGFB1, TGFB2, TGFB3, TGFBR1, TGFBR2, TGM1, TGM2, TH, THBS1, THBS4, THPO, TIAM1, TIMELESS, TIMP1, TIMP2, TIMP3, TINCR, TJP1, TK1, TKT, TLR1, TLR10, TLR2, TLR3, TLR4, TLR5, TLR6, TLR7, TLR8, TLR9, TMEFF2, TMEM127, TMEM238L, TMPRSS2, TMPRSS4, TMSB4X, TNF, TNFAIP3, TNFRSF10A, TNFRSF10B, TNFRSF10C, TNFRSF10D, TNFRSF1A, TNFRSF1B, TNFRSF6B, TNFRSF9, TNFSF10, TNFSF11, TNFSF15, TNNI3, TNS4, TOP1, TOP2A, TOR1A, TP53, TP53BP1, TP63, TP73, TPBG, TPM1, TPMT, TPX2, TRAF6, TRB, TRIM28, TRIP13, TRPM8, TRPS1, TRPV1, TRPV4, TSC1, TSC2, TSG101, TTK, TTN, TTR, TUBB, TUBB2A, TUG1, TUSC3, TWIST1, TXN, TYK2, TYMP, TYMS, TYR, TYRP1, U2AF1, UBE2T, UBE3A, UCHL1, UGT1A1, UGT1A6, UHRF1, UMPS, UNC93A, URI1, UROD, USF3, USHBP1, USP28, UVRAG, VCAM1, VCL, VCP, VDAC1, VDR, VEGFA, VEGFC, VEGFD, VHL, VIM, VIP, VTN, VWA2, VWF, WARS1, WAS, WDR11, WEE1, WFDC2, WIF1, WNT1, WNT10A, WNT10B, WNT11, WNT16, WNT2, WNT2B, WNT3, WNT3A, WNT4, WNT5A, WNT5B, WNT6, WNT7A, WNT7B, WNT8B, WNT9A, WRAP53, WRN, WT1, WWOX, XBP1, XDH, XIAP, XPA, XPC, XRCC1, XRCC2, XRCC3, XRCC5, XRCC6, YAP1, YBX1, YES1, YY1, ZEB1, ZEB2, ZFHX3, ZFP36L1, ZFP36L2, ZNF148, ZNF217

Column: 12906_2021_3273_MOESM1_ESM.xlsx-Table_S3-Unnamed_1
Caption: 22 cell components (CC), and 24 molecular functions (MF) (FDR < 0.01, Supplementary Table **S6**)  Additional file 1
Genes (272): ABCB1, ABCC1, ABCG2, ABL1, ACHE, ACVRL1, ADA, ADORA1, ADORA3, ADRB2, AHR, AKR1C2, AKR1C3, AKT1, AKT2, AKT3, ALK, ALOX12, ALOX5, APEX1, AR, ARG1, ATAD2, AURKA, AURKB, AXL, BCHE, BCL2, BCL2L1, BIRC2, BRAF, BRD4, BTK, CA2, CA9, CACNA1G, CASP1, CASP3, CASP7, CASP8, CASP9, CASR, CCKBR, CCNA1, CCNA2, CCNB1, CCND1, CCND2, CCND3, CCNE1, CCNE2, CCR3, CCR5, CDC25A, CDC25C, CDK1, CDK2, CDK4, CDK6, CFTR, CHEK1, CHEK2, CHRNA3, COMT, CREBBP, CSF1R, CTNNB1, CTSB, CTSD, CTSL, CX3CR1, CXCL8, CXCR1, CXCR2, CXCR3, CYP11B1, CYP17A1, CYP19A1, CYP1A2, CYP1B1, CYP2C9, CYP2D6, CYP3A4, DAPK1, DDR2, DHFR, DMPK, DPP4, DRD4, ECE1, EDNRA, EDNRB, EGFR, ELANE, EP300, EPHA2, EPHA3, EPHB4, EPHX1, ERBB2, ESR1, ESR2, F2, F2R, FAP, FGF2, FGFR1, FGFR2, FGFR3, FKBP5, FLT1, FLT3, FLT4, GSK3B, HDAC1, HDAC4, HIF1A, HMOX1, HSD11B1, HSD17B1, HSP90AA1, HTR2A, HTR3A, IDH1, IGF1R, IKBKB, ILK, INSR, JAK1, JAK2, JAK3, JUN, KCNQ1, KDM1A, KDR, KIT, KLK2, LCK, MAK, MAP2K1, MAP2K3, MAP2K4, MAP2K5, MAP3K6, MAPK1, MAPK10, MAPK14, MAPK3, MAPK8, MAPK9, MC1R, MCL1, MDM2, MET, MIF, MME, MMP1, MMP12, MMP13, MMP14, MMP2, MMP3, MMP7, MMP9, MPO, MST1R, MT-ND4, MTAP, MTOR, MYLK, NAMPT, NOS1, NOS2, NR3C1, NR3C2, NTRK1, NTRK2, NTRK3, NUAK1, NUDT1, P2RX7, PARP1, PDGFRA, PDGFRB, PDPK1, PEPD, PGR, PHLPP2, PIK3CA, PIK3CB, PIK3CD, PIK3CG, PIK3R1, PIM1, PLA2G2A, PLAT, PLG, PLK1, PLK4, PPARA, PRKAA2, PRKACA, PRKCA, PRKCD, PRKCE, PRKCQ, PRKCZ, PRMT1, PRSS1, PSEN1, PSMB8, PTGER2, PTGS2, PTK2, PTK2B, PTPN1, PTPRC, RAF1, REN, RET, RHOA, ROCK1, ROS1, RPS6KA3, RPS6KB1, RXRA, SCN10A, SCN4A, SCN5A, SCN9A, SELP, SHBG, SHH, SLC2A1, SLC6A4, SMO, SRC, SRD5A1, ST6GAL1, STAT3, STAT5B, STK4, TEK, TERT, TGFBR1, TGFBR2, TGM2, TK1, TKT, TLR4, TLR7, TLR8, TLR9, TNF, TNNI3, TOP1, TOP2A, TRPM8, TRPV1, TRPV4, TTK, TTR, TYK2, TYMS, TYR, VDR, VHL, WEE1, WNT3A, XDH, XIAP, YES1

Column: 12906_2021_3273_MOESM1_ESM.xlsx-Table_S5-Unnamed_1
Caption: 22 cell components (CC), and 24 molecular functions (MF) (FDR < 0.01, Supplementary Table **S6**)  Additional file 1
Genes (136): ABCB1, ABCC1, ABCG2, ACHE, ACVRL1, ADORA3, ADRB2, AHR, AKR1C2, ALK, ALOX12, APEX1, AR, ATAD2, AURKA, AXL, BCHE, BCL2, BCL2L1, BTK, CA2, CA9, CACNA1G, CASP7, CASP8, CASP9, CCNA2, CCNB1, CCND1, CCND2, CCNE1, CCNE2, CCR5, CDC25A, CDC25C, CDK1, CDK2, CDK4, CHEK1, CHEK2, CHRNA3, COMT, CREBBP, CTSB, CTSD, CX3CR1, CYP17A1, DAPK1, DHFR, DPP4, ECE1, EDNRA, EDNRB, EGFR, ELANE, EPHB4, ERBB2, ESR1, ESR2, F2R, FAP, FGFR2, FGFR3, FLT3, HMOX1, HSD17B1, HSP90AA1, IGF1R, INSR, JAK3, JUN, KIT, KLK2, MAP2K3, MAP2K4, MAPK10, MAPK3, MAPK9, MC1R, MET, MIF, MME, MMP1, MMP12, MMP13, MMP14, MMP3, MMP7, MTAP, MYLK, NAMPT, NR3C1, NR3C2, NTRK2, NTRK3, NUDT1, P2RX7, PARP1, PDPK1, PHLPP2, PIK3CD, PIK3CG, PIM1, PLK1, PLK4, PPARA, PRKAA2, PRKACA, PRKCA, PRKCE, PRKCZ, PRMT1, PSEN1, PTGER2, PTGS2, PTK2, RXRA, SCN9A, SELP, SLC2A1, TEK, TERT, TGFBR1, TKT, TLR7, TLR8, TNF, TNNI3, TOP2A, TRPV4, TTK, TTR, VDR, WEE1, WNT3A, XDH
